Paper: PMC11578309
Gene lists read by software from the paper's tables and supplementary files (Rummagene). Names were converted to human gene symbols, whatever the organism studied; row order is not kept.

Column: ADVS-11-2403629-s005.xlsx-Overlapping_genes-Supplementary_Table_1_Overlapping_genes_in_the_screening_of_this_study
Genes (268): SLIRP, MESP1, MRPS25, FRG1, VAMP8, ZNF358, RNF181, HSPB1, CUTA, MZT2B, OXLD1, PSMA4, NEDD8, COX7C, IER2, IMP3, PSMG3, SNF8, PSMB1, CHLSN, NDUFB10, CHCHD5, SERF2, MYDGF, NDUFA6, ATP5PD, NDUFB8, CLPP, TRAPPC2L, GPX4, NDUFS3, EEF1AKMT4, SDHAF2, METTL23, ABHD14A, PFDN6, COMMD1, MPST, NDUFB3, TIMM10, ZNF622, MRPL12, POLR2J, NDUFS4, MZT2A, REX1BD, PGP, PGLS, NDUFA9, POLR2L, CSNK2B, ATP5MJ, HIGD2A, SMIM10L1, MRPL36, ATP5F1D, NOP10, MIEN1, MRPL51, VMA12, MICOS13, VPS4A, CINP, ATP5MK, NDUFAF3, SLC25A10, PRR13, COX8A, NSMCE1, HCFC1R1, ROMO1, DNAJC17, MTG1, JTB, PIN4, NTHL1, YBEY, COX17, ATP5ME, PHKG2, NAA38, NDUFB11, COPRS, COMTD1, DYNLRB1, COA3, RHOC, LAMTOR2, COX14, SEC61G, POLR2I, NDUFA12, ZNF205, MRPL23, ATP5PO, NDUFA8, TIMM17B, PRAP1, DAD1, MAP2K2, WDR45, NDUFC2, MRPL52, SLC25A11, PAXX, SNRNP35, HRAS, MTLN, MRPL41, ANKRD39, NDUFV3, NME3, FAM174C, MCRIP2, COMMD4, UQCC2, COX5B, CISD3, METTL26, TXN2, PARL, UQCR10, SMIM26, BORCS6, PRDX5, SSR4, PSMB6, PSMC5, COX5A, PSMA1, MRPL40, UXT, NDUFAF8, ATP5MG, KRT10, ATP5MF, ANTKMT, YJU2, PMF1, NAA10, NDUFS6, RPP38, TMA7, ETFB, MRPL58, TXNDC17, IFT43, C12orf57, MRM3, NDUFA11, MALSU1, NAXE, C19orf25, SF3B5, ELOB, UQCC5, TSSC4, PRADC1, COMMD3, HSCB, MRPS5, NDUFA2, DDRGK1, ZFAND2B, STX8, MSRB2, GGCT, NDUFA3, BNIP1, COX7A2, COA8, ECI1, NDUFA1, DPM3, TMEM205, COXFA4, SMIM7, SGF29, GMPPA, NDUFS5, MRPS15, ATP6V1F, PSMC3, ARPC1A, ISOC2, AURKAIP1, TRPT1, UBL5, BCL7C, FIS1, RPL36AL, MYL6, RBM42, ZNF524, BLOC1S1, MRPS34, THAP7, PSMB3, NUDT16L1, CLTB, COPS9, CCDC167, CIB1, ANAPC11, PQBP1, SQOR, PMVK, RPP25L, UQCR11, CNPY2, SEM1, USE1, TSLIG1, COX4I1, SWI5, SNRNP25, SDHAF1, NDUFB1, CDC34, PSENEN, BAD, NDUFC1, EMC9, IFT27, RAB13, MRPL55, PPCDC, EDF1, NENF, HSPE1, PFDN2, SMDT1, USF1, UBE2F, BABAM1, SEC61B, ARL16, S100A13, ATP5F1E, TRIR, MRPS12, PRAF2, ORAI3, PPP1R7, GADD45GIP1, SRA1, LAMTOR5, SLC39A3, ETV2, MRPS21, MRPL22, GFER, CLDND2, CHMP2A, MRPL14, PEX16, CYB561D2, MRPL28, MRPL2, BRI3, LAMTOR4, COX6B1, MRPL27, COX7B, ATP5MC1, COX6A1, PSMB7, NDUFB2

Column: ADVS-11-2403629-s005.xlsx-Overlapping_genes-Unnamed_1
Genes (36): PGLS, COPS9, SDHAF1, SF3B5, TSSC4, NOP10, PSMB6, NAA38, MRPL51, RBM42, TXNDC17, IER2, RPL36AL, MYDGF, MAP2K2, MYL6, CIB1, CCDC167, PSMG3, PSENEN, ROMO1, HRAS, SEC61G, CLTB, PSMA4, FRG1, NDUFB11, PMVK, UXT, VAMP8, TRIR, ATP6V1F, PSMB1, SDHAF2, DYNLRB1, ATP5F1E

Column: ADVS-11-2403629-s005.xlsx-Overlapping_genes-Unnamed_2
Genes (18): IER2, TRIR, ROMO1, HRAS, TXNDC17, SF3B5, PSMA4, PSMB1, ATP6V1F, PGLS, PMVK, CCDC167, NOP10, PSMG3, MRPL51, NDUFB11, PSMB6, NAA38

Column: ADVS-11-2403629-s005.xlsx-Overlapping_genes-Unnamed_3
Genes (7): IER2, TRIR, PSMB6, PMVK, ATP6V1F, SF3B5, MRPL51

Column: ADVS-11-2403629-s004.xlsx-Figure_4G-Unnamed_1
Genes (36): BLOC1S1, EP300, MAPT, RUNX2, DLAT, ACTB, NAA50, KAT14, HSPA1A, KAT2A, KAT6A, KAT2B, NCOA3, SAMHD1, KAT8, PGK1, KAT6B, BRD4, ACAT2, TAF1, KAT5, ATF2, KAT7, GTF3C1, CLOCK, MCM3AP, NCOA1, ATAT1, ACAT1, GTF3C2, ELP3, NAA10, NAT10, NAA60, CREBBP, GTF3C4

Column: ADVS-11-2403629-s004.xlsx-Figure_7J_K-Unnamed_6; ADVS-11-2403629-s004.xlsx-Figure_7L_M-Unnamed_6
Genes (1630): SYNE1, SERPING1, HP1BP3, GOLGA4, XRN1, SPOCK2, PPP1R15B, MRPL33, ARMCX3, ST3GAL1, TLN1, SRSF5, SH2D2A, ICOS, PAXBP1, ITM2B, DGKZ, EIF4G2, LMNB1, ATP5MF, MCM6, DCXR, JPT1, CENPW, GPCPD1, KNG1, H2AX, CDKN2A, YPEL5, HSP90AB1, BDP1, PLAUR, MAN1A2, SREK1, PGAM1, SMC4, BAZ1A, PNPLA8, CES1, BHLHE40, SRSF7, RPL39L, PSME2, PSMB5, DYNC2I2, SLK, NUSAP1, PTP4A2, ARHGAP5, PRDX5, SMAP1, RPS3A, HLA-DQA1, GSPT1, STOML2, GPX1, G3BP2, LSP1, SOS1, HLA-A, RBM25, RSRP1, SYNCRIP, CYCS, EPRS1, PPP1R14B, NUCLEOLIN, APP, CD79B, RAB8B, PHF20L1, RPS6, PPP4R3A, RAC1, RPL36A, KIF2A, VDAC3, ARID4B, HERPUD1, UBE2G2, FABP1, ANP32E, GSTO1, TLK1, NDUFB1, RIN3, KLRF1, MYO9B, BNIP3L, HMGB1, U2SURP, ARLN, EIF3A, LMAN1, MYCBP2, CDV3, PSMB9, MT2A, RBM17, AIF1, FKBP1A, NDUFB6, H1-2, ROMO1, VEGFA, ABCF1, GPR65, PAFAH1B1, EPHX1, CARD16, ZNF292, GPATCH8, NSD3, PPP1R15A, YWHAE, IGFBP1, CKLF, TMSB4X, MBOAT7, SRGN, PPP1CB, GABARAPL1, SUMO1, CD2AP, GNG5, PMF1, TCF25, FIBP, APOM, NDUFB11, SERINC2, ASCC3, IGFBP2, ODF2L, AKNA, RELB, GLS, ETF1, NDUFA13, ANXA7, GAMT, RPS28, DCTPP1, RBPJ, BBX, YTHDC1, SATB1, RAB29, AREG, NUB1, KLF3, POLR2L, POLR2G, BBLN, NFKB2, TRIM22, GZMH, APLP2, ARL5B, EZH2, SH3BP5, CALM3, CYRIB, GAGE2A, PNKD, CLTA, HIRIP3, F2, APMAP, NONO, PRELID1, SSNA1, FOS, SRRM1, CD8A, HM13, ECHS1, PRPF8, IRF1, LGALS1, H1-10, NEDD8, SYTL3, DDX39A, USF2, NIPBL, ATP5MC1, AFF3, RPL35, PSMB7, PJA2, LUZP1, RPS6KA5, CEP350, GNAI2, ITIH3, MRPL37, TNFRSF1B, RPL41, H3-3B, ASPM, CSNK1A1, HPRT1, TLE5, NOTCH2, CSNK1D, RYBP, AGPAT5, FGL1, EIF5A, BRD4, ZC3H12A, RNF213, PTPN2, MBNL1, GMNN, CALR, CENPM, BTG1, TYMP, TPST2, ISG20, NRIP1, CCDC167, NUCB2, SYAP1, CCNL1, ELOB, ZWINT, SLFN5, IL2RB, COTL1, SELL, EML4, PRPF6, RAC2, MT-CO3, SUMO3, THRAP3, BNIP3, RPL32, S100A4, PSME1, PRMT2, RPS12, CP, CLINT1, KLRB1, RPS10, RPL21, UBE2T, SUMO2, ARCN1, KLF13, SMCHD1, FMNL1, INPP4A, TSPYL2, MT-CO2, BIN2, KIF21A, RHOQ, UQCC4, ANKRD12, WAC, ACP5, ZC3H15, SRP72, DUSP1, ARAP2, NCOA1, STARD3NL, GZMB, BANF1, PLSCR1, GNAQ, JARID2, REEP3, PPDPF, CREM, CFLAR, RPL35A, USP7, IVNS1ABP, DHFR, UBE2F, GPX7, C12orf75, MAP2K1, CCSER2, SNX9, CACYBP, TSPAN4, FCER1G, BCLAF1, IFNGR1, PAK2, SMARCA2, MT-ND5, GK5, NDUFB4, DBI, ID3, HEBP2, SOS2, NDUFS8, ATM, SNRPB, DUSP16, CTSB, DDX17, BIRC5, TMOD3, TMSB10, SIPA1, EEF1B2, UQCR10, SNRNP25, TMEM176B, CTSC, AMBP, ZNF331, C1S, RPS26, RNASET2, EGR1, SSRP1, GSTP1, ARHGDIA, TAF10, ZFHX3, MT-ND4L, YBX3, CNOT2, NDUFA12, PILRB, RBMS1, NDRG1, MXD4, CIRBP, SNRPD3, TNFRSF18, IFI27L1, NAA38, IL1R1, NABP1, ATP2B4, BZW1, LSM2, TP53INP1, FAM43A, IDI1, ITGB2, NDUFB9, ALDOA, HSPA1B, CCL20, ARL4C, CCR6, SERF2, CNDP2, NSMCE1, IL4R, LYST, IGFBP4, KLF11, SPTAN1, TIGIT, TIMM13, DNTTIP2, ITGB3BP, TFDP2, SKAP1, PRDM2, PDCD4, SERPINA1, ZBTB16, RALA, SPTLC2, XCL2, NUTF2, PHAX, MT-ATP6, SQSTM1, MXRA7, IFITM3, AHR, DPP4, TAGLN2, MRPL12, C3, PLEKHO1, MAP4, HNRNPH3, CD46, TLE1, MAP2K2, CD38, HSPD1, DDX6, RERE, HTATSF1, AGR2, FNBP4, DMTF1, HBA1, UQCRH, LNPEP, HNRNPK, RNASEH2A, ACTR2, HLA-DPB1, ZCCHC2, TCF4, NTS, RPA3, ZNF267, MRPL51, DNAJC21, TTC3, HBA2, APPL1, VPS13C, ATRX, PSMB2, ME2, NDUFB10, IGF2R, SNX6, HADHA, GALNT1, CDC42SE1, GFOD1, DDIT4, FLNA, TAX1BP1, DDX3Y, PHF20, MCM3, MT-ATP8, PNISR, METTL9, TM4SF4, CSNK1G2, SLC35E1, GRB2, BCL2, GSAP, CSDE1, SENP6, NSMCE3, TFF3, HLA-DQB1, IFNG, SSH1, LYN, SMC2, PRNP, ENO1, PDCD5, HMGN2, STAM, APBB1IP, SRPRA, BTN3A2, ZFP36L1, P4HB, WDR1, RNASE1, CD81, CHD7, ATP2B1, SRSF3, SUPT16H, YARS1, METTL8, CDKN2C, WDR59, HNRNPA0, NFKB1, GTF2I, XPO1, JUNB, NFIL3, ACTR3, LACTB, CEBPB, ATP5MC3, CDKN3, PPFIBP1, QKI, CRIP1, CCR7, HSPA8, TFDP1, GET3, URI1, HMGN1, ATXN7L3B, TUBB4B, AURKA, RAD50, G6PD, TAF7, COX5A, CD8B, YEATS4, CDK4, PRKCH, RPS21, PYHIN1, YBX1, TTC38, LDHB, SEPTIN6, ILF3, USP34, DYNLL1, ROCK1, CHGA, ATP5ME, NOP10, TBC1D4, MZT2B, LDLRAD4, CDC20, APOA1, ADIPOR1, UQCRQ, P4HA1, UQCRC1, NDUFB2, DHRS3, C3AR1, GNL3, TALDO1, UGT2B15, MPHOSPH8, SAMHD1, YPEL3, HNRNPA3, SRP9, GLRX, HSPE1, PRC1, SMC3, HIPK2, SPON2, MCM5, DTYMK, RHOB, BIRC3, NCOR1, SIVA1, SERTAD2, TGFB1, UBE2C, CRTAM, MRPS7, STK10, YWHAQ, COPE, MGAT4A, RAB11FIP1, UBE2J1, CTSH, SPPL2A, SMC1A, SUB1, PGA5, S100A13, HNRNPA2B1, JMJD6, DUSP5, SAMD9L, ATP5F1B, STRBP, LSM4, RHEB, DUSP4, PPM1G, CCL5, LCP1, MIDEAS, IQGAP2, TMEM258, PPP2R5C, SOD1, SMAP2, VPS29, CHST12, CD74, LDHA, KLF6, CKAP2, NEMF, MEA1, PKIB, METRNL, PITPNC1, KLHL5, BTG3, IL4I1, CCDC47, LGALS3, OTUD5, LMNA, GNG2, TUBA4A, GZMA, SAC3D1, METTL15, NHP2, PTPRE, SYNGR1, HBB, RAB21, GK, DNAJC9, SMARCC2, PMAIP1, CSRNP1, CSTB, NFKBIA, WASF2, CYLD, ATP5F1D, HMGB2, PKN1, RNF125, PSMC3, SERPINB1, CTNNB1, TMF1, HUWE1, MOB1A, PREX1, PCLAF, HLA-B, STK17A, IKZF3, CDYL, GBP5, CARHSP1, CD24, RPLP2, CKS1B, ARHGDIB, DSTN, KLF2, UBALD2, ALDH1A1, ARPC5, TNFRSF25, ATP1B3, WDR43, PSMB3, SLC38A1, CUL3, IL32, CYC1, IFI27, TF, RPL13A, DNMT3A, SNRPA, FOSB, UBE3A, PLEK, KIF5B, CTBP2, IFNAR1, HSPA5, SERBP1, SERPINC1, NICOL1, KAT6B, ATP1B1, ZFAND5, EIF2S1, HTATIP2, RESF1, CYP20A1, PIM2, COX6A1, OSBPL8, ATP5IF1, TCIRG1, SCAND1, TEX30, PRF1, EIF5, COX8A, RRM1, MAST4, DDX46, TACC1, PSMD8, PLCG2, NKG7, PFKP, HMGB3, ARHGAP9, GPR183, DNAJC3, PRSS23, NCOA7, CCNB1, CBX5, ATP6V1E1, GADD45B, DENND2D, RFLNB, NUCKS1, RPL27, INPP4B, MAP3K8, CCT2, GOPC, HPN, SRSF6, NAXE, BCL2L12, TIPARP, DEPP1, DDX5, MBD2, TOMM5, SLAMF7, EBP, RPL9, XCL1, SLC2A1, RHOC, ID2, GPRIN3, HSP90AA1, AQP3, NME1, APOC3, SLC2A3, CCND2, IDS, TOP1, FBXO34, STAT4, POMP, PIK3R1, NFE2L2, YY1, HLA-DRB5, SMARCA5, SSBP3, PABPC4, REV3L, CD3G, RPL31, A1BG, FURIN, TXN, BST2, NDFIP1, CHCHD10, PLPP1, TACC3, HECTD1, MCL1, CAPZB, NUDT1, MRPL52, AUTS2, IFNGR2, ERGIC1, UBTF, MLEC, ZBTB38, CCT5, SKA2, RPS27L, PARK7, RANBP1, NR4A3, RPS17, APOA2, NDUFB3, A2M, MKI67, LITAF, CTSA, IRF2BP2, CFL1, BEX4, TFPI, DYNC1H1, DNAJA1, PDE4B, PTMA, LTA4H, SRRM2, RBP4, FOSL2, DNPH1, CCL4, SEPTIN11, GOLGA8B, CD59, ZNF217, AHI1, UGT2B7, PSMB6, PSMB8, DUSP2, ADRM1, SYNGR2, EMB, XRCC5, RPL17, RPL39, KIF22, RUNX3, BRD1, CCL3, CD44, GSTA1, ATP5MG, PARP1, TYROBP, ISG15, APOH, AP2S1, ENTPD1, RHBDD2, LIMA1, BOD1L1, ABCB1, KPNA4, CENPE, SCN1B, DHX36, COX6B1, SELENOP, TENT4B, AURKAIP1, PRPF40A, MAF, IRF8, NR4A2, TNFRSF4, SLC25A37, SLC15A4, MT-ND4, PTTG1, PSMD14, CDKN1B, ATP5MK, PTPRC, JAG1, PHACTR2, COX7B, PRKDC, TGOLN2, MRPL15, PDE7A, CANX, ARHGAP18, CENPN, HLA-DMA, PPP1CA, SNRPD1, ZEB2, ELL2, ZNRF2, GAPDH, PGRMC2, CALM1, CFH, HOPX, CD69, HNRNPD, DDX24, CORO1A, CBX3, NUDT4, FKBP3, IER5, RPS6KA3, CST7, CST3, CDK13, GOLGB1, RPL34, C1orf21, KLHDC4, RASA2, EPB41L2, AHNAK, CSNK1G3, NR3C1, TPRKB, RFC4, DNAJB1, ARL6IP1, MRPS6, EMC9, SCAF11, CMC1, PHB1, MBP, DNAJB14, TMEM123, FGA, CKS2, CCDC34, CEBPZ, LST1, PHB2, NCK2, CCDC186, PRMT1, PSMA2, HSPA1A, PBXIP1, PTP4A3, TERF1, APOL6, TIMP1, SLBP, NDUFA2, COX5B, CAST, MDH1, SFPQ, SF3B5, ANG, CLEC2B, CCL3L3, RRM2, RPL27A, CDC42, GADD45A, PDE4D, RAP1B, YWHAH, TXNIP, ITGB1, SPP1, SAT1, GNPTAB, TUBA1C, MAN1A1, PSAP, TUT4, IRF9, TRAF4, PIM1, CDKN1A, FAM177A1, VPS37B, SLTM, PTPN22, N4BP1, C1QB, PCBP1, B4GALT1, MACF1, ANAPC15, HMGA1, PLEKHJ1, CHD1, SLC25A39, FN1, RPL37A, CDK1, FTH1, SNRPC, MAD2L1, ICAM1, RPL22, MRPS34, FXYD5, HSP90B1, PARP8, C4BPA, ANXA5, WNK1, RAB8A, SNRPA1, SLA, POLR3K, ATP5MJ, TM4SF5, FYN, ABI3, ORM1, TROAP, PEBP1, GBP1, SDF4, IER5L, NDUFV2, PFKFB3, PFN1, FAM133B, SPN, TMPO, PRDX2, SMG1, CEMIP2, TRIM56, TERF2IP, CCNI, PRDX3, MYO1F, NIBAN1, BAZ2B, RANBP2, TPI1, KMT2E, UBXN4, RPS25, TFPI2, DDX39B, RALBP1, SPTY2D1, HNRNPF, PCM1, PRMT9, POP7, CHN2, XBP1, MRPS21, H3-3A, SERTAD1, LAMTOR1, KDM6B, CLU, ACOT7, AKAP9, CAPG, GPBP1, IL2RG, CLIP1, ASH1L, NDUFB7, STAG2, PIP4K2A, NUPR1, ABHD17A, SIRAL2, IFI16, ZFP36, CTSW, CEBPD, GSN, EXOSC6, AKAP13, SMC5, MDFIC, SNRPF, KLF4, EMP3, PRKX, IQGAP1, GBP2, MYH9, SAMSN1, VEGFB, GZMK, FUS, ATF7IP, DNAJB6, CELF2, RPS18, BLVRB, MT-ND2, MTPN, TIMM10, CENPK, LYAR, LTB, HLA-C, GTF3C1, CHD9, UHMK1, USP36, UBE2M, EFHD2, TANK, LAGE3, TAP1, SAA1, NDFIP2, PMVK, IFT25, TTC14, PCMTD1, BEX3, STK17B, IFI27L2, RTN4, ACTB, NRDC, NDUFA6, AOAH, PRR5, ARPC1B, WIPF1, MRPL23, IGFBP3, ANXA2, FEN1, MRPS16, DDX3X, SEC14L1, PSMA4, CHCHD2, DDT, ZFYVE16, POLR2J3, HELLS, RPL4, SVIL, RPL38, CYBA, RPS20, CCNH, REL, FGG, PRRC2C, TRIP12, SUZ12, PHLDA1, PTMS, ADGRE5, NUFIP2, NCF4, GGCT, COX7A2, UGP2, ORAI2, SOX4, FUCA1, POLR2E, LGALS4, NDUFS5, BCL2A1, GDE1, ACTN4, KMT2A, POLR1F, HSBP1, H2AZ2, RALY, TRAPPC10, C1orf56, ZBTB7A, PDIA3, IFT57, RORC, SEPTIN7, GSTM3, PLG, HSPH1, ARPC2, LSM3, BIRC2, PGP, ANKRD13D, COX14, KRT18, RIOK3, MIER1, PLAC8, NDUFS6, ATP6V1F, CD3D, ITIH1, ANP32A, PCNX4, OFD1, RBBP8, PIM3, EIF4A1, IMMT, SF1, ANKRD28, EPC1, SRP14, UBC, EIF2S2, EZR, MRPL27, BRI3, ADGRG1, VMP1, WBP4, ARID5B, DST, KMT2C, VAPA, FRMD4B, STAT3, ANXA1, RORA, BLOC1S1, TENT5C, MIA3, UBE2N, RNF168, ZC3H13, CDC5L, RAN, TNFAIP3, NDUFA1, SLC16A3, PPP1R10, SLC7A5, GNAS, HIP1R, CCT6A, DENND4A, CHD4, VPS35, ENOSF1, SNRPG, CD7, IFI6, PTGR1, EIF1AX, NDUFC2, PSMA7, RPS16, PRDM1, VCAM1, UQCC2, SPCS3, CORO1B, FAS, CDK2AP2, YWHAZ, IL10RA, S100A10, XAF1, ACBD3, PTPN1, IL7R, GPI, TMEM106C, SPRY1, TAMALIN, HLA-DRA, ANAPC11, AKAP17A, PPP3CA, VDAC1, FAM107B, GRK2, NBN, TYMS, ITGAE, OAZ1, ARL4A, HNRNPA1, APOBEC3G, CNIH1, NXT1, ERH, BLVRA, STK39, TAF15, DEK, HSPB1, GRAMD1A, CD52, FAM89B, FLOT1, PRAP1, GZMM, BPTF, EMD, GC, CREBRF, NFKBIZ, RPL23A, GPX2, CITED4, ETS1, MAFF, WARS1, ATP6V0B, IFITM1, COX17, VIM, ARFGAP3, SLCO3A1, UBE2L3, UBB, PCBD1, IDH2, FABP5, NIN, MYL6, MT-ND6, HOOK3, CLPP, MATK, SKIL, USP1, DOCK10, THAP2, CASP3, FYTTD1, TUBB, LAMTOR5, HP, ZRANB2, NARF, KRT8, GTPBP8, RASGRP1, CD96, SPATS2L, FOXO1, FGFBP2, TIMM8B, CXXC5, RHOH, SAE1, PARP14, GFUS, ATP5F1C, MYL6B, SPEN, ZBTB1, PRP4K, CXCL13, JAK1, NR4A1, PAK1, ZNF652, TPX2, MIF, CD63, KDM5B, IFI44L, ATP5F1A, HES6, RNF19A, ATAD2, ALOX5AP, CUL1, TNFSF13B, ATOX1, MAZ, MT1E, FTL, UTRN, UNC93B1, CAT, SLC25A3, HNRNPC, SERPINB6, TTR, USP15, HNRNPM, KLRD1, HRG, MYBL1, GLCCI1, IFITM2, DIAPH1, MT-ND1, KLRG1, RPL7, SPINK1, ITGB1BP1, CD55, ITGA4, CYTIP, SKAP2, MAPK1, PHTF2, PIK3AP1, LAG3, PHF19, GPATCH2, PRDX1, KRR1, DNMT1, RGS1, BSG, OTULIN, MZT1, RARRES2, MEF2A, TK1, ELF1, MZT2A, OPTN, CENPF, TMEM238, GCC2, TCF7, JAML, HNRNPR, EFNA1, EIF3B, PPP1R12A, FKBP5, ARHGAP26, RNF115, CCDC88B, PER1, RAP1A, RPL36, UBXN2A, KPNA2, LAPTM4B, RHOA, HCST, TPR, TXN2, LAMTOR2, PLXDC2, MT-ND3, SPART, ARPC5L, G3BP1, AGT, H2AZ1, CXCR4, HELZ, PA2G4, MAD2L2, ANP32B, PTPN4, BOLA3, MSN, SLIRP, JMJD1C, ACAA2, ZNRF1, EHMT1, HMGN3, LPCAT1, NFKBID, SLC25A5, IFRD1, ZDHHC12, COX20, CCL4L2, ADD1, NUDC, CD247, UCP2, HLA-E, TOP2A, BUB3, BRD7, PKM, HLA-DPA1, TMEM147, COXFA4, VTN, VPS4B, NUDT21, FDPS, MDH2, HINT2, COX6C, PNN, SNRPE, LAT2, SLC5A3, NSA2, LIMS1, POU2F2, PCNA, CLDND1, CCND3, SMS, PPIA, NCOR2, ADAR, MIS18BP1, YWHAB, PPP4C, ASXL2, IER2, ERBIN, RPAP2, UQCC5, TNFSF14, JOSD1, CGGBP1, PPP1R9A, TCEAL4, PAGE1, NAP1L1, APOC1, CTAG2, PRKCA, STIM2, BATF, TPM3, LSM5, SERPINE1, FUBP1, CD83, ACTG1, BACH1, GAGE1, UBE2B, SEC11A, FAM3C, TXNDC17, UBE2L6, CNOT6L, ACAP2, MT-CYB, C1GALT1, SYNE2, RAD21, RAB27A, HSD17B4, THUMPD1, CCDC93, KDM5A, MGST1, ZNF148, IGFBP7, ATP5PO, TMEM176A, PLEKHA2, C1QA, UGT2B4, ATP5PD, PTPN12, HNRNPU, ILF2, SUGT1, DOCK8, TUBA1B, RBM39, FGB, DCTN3, TGM2, APOB, RBM38, LEPROT, YES1, PIGT, MIMS2, CMTM6, LPGAT1, RNASEH2C, RBX1, SDC2, UQCRFS1, EXOSC4, PTGER4, DDX21, KIF20B, HLA-DQA2, SELENOS, SF3B1, APOE, AGTRAP, AHSG, SET, MACROH2A1, HNRNPAB, COPB1, BTG2, CTSD, CA2, H4C3, HAVCR2, CBLB, LY6E, NEUROD1, MRPL11, SRSF2, JMY, EIF3G, MPG, TNFSF10, MCM7, FCGR3A, SP100, HSD17B12, NAMPT, GNLY, STMN1, TRIM44, UQCRB, NINJ1, ANKRD11, TPM4, RALGAPA1, HLA-F, GBP4, UBE2S, CLIC3, TPT1, KMT2B, PIN1, ERGIC3, CD27, HPX, GGH, MDK, DUT, RRBP1, NASP, CALM2, CD300A, CTSZ, STAT1, CD4, RRP7A, ALB, ATP5PF, PGK1, JUND, FAM162A, CXCR6, ARL6IP5, MGAT5, HLA-DRB1
